Gene lists read by software from the paper's tables and supplementary files (Rummagene). Names were converted to human gene symbols, whatever the organism studied; row order is not kept.

Genes (15): IKZF3 POGK EOMES SF3B3 DIAPH3 ACOX2 SDHA DNTT PHACTR3 WDR26 MARCHF1 PPARGC1A KAT2B LARGE1 TFB2M
Column: mec0023-4256.nxml--Gene_name
Caption: one to four sequences per epilocus (77 unique sequences, available from genbank Accession nos KJ6**5**)  Sequence characterization of select MSAP bands detailing gene names, descriptions, key geneontology terms and accessions of either blastx top hit (with expected E-value) or nearest ensembl annotation (with distance in base pairs) in chicken (ENSGAL) or turkey (ENSMGA) genomesPRDM1/BLIMP1EOMESIKZF3MARCH1DNTTTFB2MKAT2BMIR1575MIRLET7GSNORD111PHACTR3DIAPH3TUC338WDR26SF3B3POGKSDHALARGEPPARGC1AACOX2

Genes (38): TENT5A PPARGC1A CHRDL1 PIM1 LRRTM3 SNX6 EOMES RNF144A DARS2 IBSP NPAS3 GADL1 PHACTR3 WDR26 RUNX1T1 LPP ANKS4B DRD5 VAC14 DCT CC2D1B ATAD2B RDH8 TFB2M ARHGAP21 INPP4A TMEM167A OBI1 KIAA1328 ACOX2 SLC13A4 ALDH1A1 SYNDIG1 GPHN PRDM1 RAB37 BMS1 DNTT
Column: mec0023-4256-SD2.xlsx-chicken-Gene_name; mec0023-4256-SD2.xlsx-cEnsemblGO-Associated_Gene_Name
Caption: Clone sequence characterization following genome mapping and geneontology annotation. Contains chicken/turkey chromosome locations of mapped clone sequences, nearest ensemble gene identifiers and associated geneontology terms

Genes (44): ACOX2 WDR26 LRRC15 LARGE1 PRDM1 DIAPH3 PLA2G4A SLC13A4 TFB2M PPARGC1A GRIN3A SYNDIG1 BAK1 BMS1 IBSP KLHL29 MARCHF1 CHRDL1 RAB37 EPB41L2 VAC14 TENT5A INPP4A LPP POGK SLC35E3 ANKS4B DRD5 PIM1 TOMM20 DNTT LRRTM3 DARS2 SCOC IKZF3 OBI1 RNF144A CC2D1B ARHGAP21 GPHN PHACTR3 KIAA1328 CA4 SNX6
Column: mec0023-4256-SD2.xlsx-turkey-Gene_name; mec0023-4256-SD2.xlsx-tEnsemblGO-Associated_Gene_Name

Genes (12): LARGE1 TFB2M DNTT DIAPH3 PPARGC1A SF3B3 SDHA MARCHF1 WDR26 PHACTR3 POGK KAT2B
Column: mec0023-4256.pdf-8-IKZF3

Paper: PMC4282444
